Source: Rummagene, which extracts columns of genes from supplementary tables. Genes are given as human symbols even where the study used another organism, and not in the table's order.

Genes (18): CYP3A5 HLA-A HTR2A MTHFR HLA-B CYP2C19 CYP2D6 MC4R CYP2B6 CYP1A2 CYP2C9 UGT2B15 UGT1A4 CYP3A4 BDNF TPH2 SLC6A4 COMT
Column: 41598_2024_Article_51909.nxml-Table_4-Gene

Genes (50): CTTN FUS DAG1 RPL11 MGP GSTO1 PABPC1 ALAD AKAP9 ACVR1B ILK ALG8 LARS2 VIM AGPS DLG1 HAGH B2M ACOX1 ABCF1 ELAC2 JAGN1 COXFA4 ZFR LDHA AAMP COPA ABCB7 ZXDA AKAP8 BCAP31 ACAD9 PGK1 HDAC1 NPC2 PYCR2 DDB1 CHST7 RPS27A MLH1 AAAS GCLC HNRNPA1 FECH INTS3 AFF4 CD63 ABCD3 YY1 CTNNB1
Column: 41598_2024_51909_MOESM1_ESM.xlsx-Composition-name_of_the_genes; 41598_2024_51909_MOESM1_ESM.xlsx-RSCU-Name_of_genes

Paper: PMC10861588
